Paper: PMC10157268
Source: Rummagene, which extracts columns of genes from supplementary tables. Genes are given as human symbols even where the study used another organism, and not in the table's order.

Column: CTM2-13-e1258-s001.docx-1-Category_1; CTM2-13-e1258-s001.docx-1-Subcategory
Caption: DCM patients (DCM group), who had been accurately diagnosed by echocardiography (Figure 1A,B, Figure **S1A–C**)  Supporting Information  Click here for additional data file
Genes (16): ABCB9, ADAM9, CCN2, DNMT1, EPG5, FOXO3, IQCB1, KPNA6, MMP7, MYC, NFKBIA, PER2, PTPN7, RASGRP3, TKT, ZNF506

Column: CTM2-13-e1258-s001.docx-1-P-adjusted
Caption: DCM patients (DCM group), who had been accurately diagnosed by echocardiography (Figure 1A,B, Figure **S1A–C**)  Supporting Information  Click here for additional data file
Genes (5): IQCB1, KPNA6, MYC, NFKBIA, TKT
